Paper: PMC12488975
Gene lists read by software from the paper's tables and supplementary files (Rummagene). Names were converted to human gene symbols, whatever the organism studied; row order is not kept.

Column: 41598_2025_Article_15832.nxml-Table_7-Function
Genes (5): ATP5PF, F5, F3, F7, F2

Column: 41598_2025_Article_15832.nxml-Table_8-Function
Genes (5): F9, F10, F12, F8, F11

Column: 41598_2025_Article_15832.nxml-Table_10-Function; 41598_2025_Article_15832.nxml-Table_11-F; 41598_2025_Article_15832.nxml-Table_12-Function; 41598_2025_Article_15832.nxml-Table_13-F
Genes (8): F2, F3, ATP5PF, F7, F8, F10, F9, F5
